Paper: PMC11134365
Source: Rummagene, which extracts columns of genes from supplementary tables. Genes are given as human symbols even where the study used another organism, and not in the table's order.

Column: Table1.XLSX-Sup_Tab_5-Unnamed_3
Genes (12): BMP6 CAVIN3 HBE1 OR51E1 OR51E2 RREB1 STIM1 TRIM34 TRIM5 TRIM6 TRIM6-TRIM34 UBQLNL
